Gene lists read by software from the paper's tables and supplementary files (Rummagene). Names were converted to human gene symbols, whatever the organism studied; row order is not kept.

Genes (5): IL6, POMC, SOD2, TNF, TP53
Column: entropy-25-00909.pdf-11-Unnamed_0

Paper: PMC10296901
